Source: Rummagene, which extracts columns of genes from supplementary tables. Genes are given as human symbols even where the study used another organism, and not in the table's order.

Genes (843): KCNN4 SMIM22 IRAK1BP1 B3GNT8 ASAP3 JOSD2 GAMT FABP6 NKX2-1 AQP10 ZNF850 B3GNT4 KDELR3 LZTS2 SMIM14 DNAAF3 S1PR5 SLC25A29 ZBTB42 SCN4B TCF7L1 LMO2 PEX14 DNM3 TESK2 CRIP1 PXMP4 AK1 SPOCD1 SERPINB13 GP1BB ST3GAL5 ADRA1B LZTS3 CST6 CRYL1 SLC2A4 EXD3 CLPSL2 ANG SUSD4 MYL2 ING4 ROPN1L SERPINA1 GSN FGD3 TNFRSF10C DOK4 COG4 TAF8 PFKL GPRIN2 FYN RHBG PDXK AKR1B1 RHOF TZMP1 ZMYM3 TECPR1 KCNJ18 CLIP2 ZP3 ZNF385A CERS4 EGR2 CITED4 CD14 GRHL3 RASGEF1A MAK MED25 LOXL4 PON3 MAPRE3 MTHFSD NUDT14 CLDN3 RGS14 ALDOC LRRC26 CEBPA CCM2L SDHAF4 LNX1 KLC3 FAM178B EXOC7 IGSF8 EDA THAP8 LTB ARPIN FAM25A VPS26C MYO1F LIMS2 LRG1 LY96 SLC33A2 PLA2G4D SPMIP6 AP1S1 METTL27 SALL2 ELF3 PLEKHH3 TMCO6 SAA2 CRABP2 CBY2 MAN1C1 TWF2 CTSF INSIG1 CXXC5 SMARCD3 LRRC56 LYPD5 SHKBP1 COL6A2 RASA4B HAUS7 PCDH1 TRABD2A LST1 SH3TC1 TNFRSF6B DRC10 ESPNL C1QL4 SPSB2 GRB7 MARK4 NDRG1 RILP LENG1 PNKD APOBEC3F ESPN OOEP SLC25A23 RTN4RL1 TCEA2 IFI27L2 STX8 PKN3 NKX2-5 MERTK CIB2 P2RX4 TSPAN1 LGALS1 DPM3 VAMP4 SEZ6L2 MAD1L1 NNMT SMIM1 NACAD TXNRD2 AAMDC TENT5B FOLR1 PLD2 PRRT2 LRRIQ3 FUCA1 TLE6 ASPHD1 BGLAP FZD10 LCE1E HSPB1 NEURL1 SHISA7 NOXO1 HLA-DPB1 ADAM19 DNASE1L1 LAG3 NPEPL1 CAMK1D TNXB FAM120C PROC SPC24 GAGE2B ROGDI SLC6A12 KLK5 HYI TYROBP STYXL1 NFE2 FBXO24 BORCS6 PDE4DIP SLC67A1 ZNF771 HEXIM2 GNAZ SPON2 VPREB3 ANGPTL4 ACOT11 FGF1 HLA-DMB PRR36 PINK1 GALK1 PRMT7 TMEM92 CHST2 APOBEC3D PHLDB3 BTN3A2 CATSPER1 MUC1 ALDH3A1 FHL1 WNT4 FKBP1B WFDC2 TRADD PRSS22 HPS1 JAK3 KAZN AKR1C3 ARMC9 NCCRP1 FAM167B ECM1 KREMEN2 PLIN3 FBXL14 LOC728743 DEPP1 PLD3 PTGR2 PRODH SERHL2 RIMS3 ENTPD8 NQO2 MMP28 PCED1B CST5 PIK3CD IFT140 TPPP CCDC74B DENND2A MSRB2 EPS8L1 TOX2 DBP NTNG2 KRT8 TMCC2 GLRX GDPGP1 CPAMD8 SLC25A41 SYCE3 GCHFR YBX2 RIBC1 FAAP20 SSBP3 ZG16B CDA LMCD1 TREX1 BBS2 ANKRD2 HLA-DMA CALHM2 CDKN2D GNAO1 SPAG4 IFFO1 ZNF28 ARHGAP40 PRDM8 VSIR ABHD8 CHST7 TTLL1 SNCG SYT17 S100A4 OGDHL WIPF3 TMEM221 SLC25A10 SATB1 DUSP23 SYNPO SIRT4 CARHSP1 DNASE1 FBXO15 ACP5 TGFB1 NTF4 TCP10L RTN3 CBX7 CCDC167 EBI3 C11orf71 SNAI1 GSTT1 ENO2 NGEF SNTA1 LSS DACT3 BLOC1S1 TST FAM89B MT1X ISYNA1 TMEM255B SMOC2 CPT1C IL4I1 AKR7A2 CYTH4 SESN3 SAA1 THEMIS2 EEF1A2 LBX2 MSRB1 ADAP2 S100A8 FOXO6 PADI3 AMOTL1 CASTOR1 KLK1 ADGRE1 RAMP1 RSPH14 LRRC28 JPH2 RABAC1 PEX6 EXOC3L4 LHPP DAPK2 ITM2C PPM1N LMTK3 MARCHF3 TNFRSF9 BCKDK CARD14 HSD3B7 LAT2 UBA7 SNAI3 FZD2 PLAAT3 CNFN ASPSCR1 EFNA3 RDM1 FCHO1 EGFL7 ETHE1 CDK11A ATOSB LRRN2 MLXIPL SGSM3 TRPV2 C2CD4C CD164L2 SLC52A3 CCM2 MMP11 DLX6 SLC9A5 BAMBI OPN3 MRI1 S100A12 ANAPC15 WWOX TMEM191B RASA4 FCGRT CHST12 SECTM1 NXPH4 CAMK2N2 THRA C1orf56 TOR2A RTN4R EGLN3 TRAPPC9 ABLIM2 GSTA4 SULT2B1 TRMT2A TIMP4 RLN2 SEMA3F KLHDC3 NRBP2 LEMD1 MPI HS1BP3 HDAC5 TMPRSS4 COL1A1 PTPRS CFD SLC7A8 KRT19 KCNG1 PLCB3 CST3 PADI1 SERGEF PNPLA7 SELENOW UCP2 NME3 LIPT2 RCOR2 RNF215 RRAS ACOX3 ACTA2 SH2B2 SOWAHD KCNMB4 EDN2 ABCC6 LYPD1 TMPRSS13 GLIPR2 TFEB CDKN1C ERICH2 GJB4 HTRA1 UROS MXD4 AIF1L WNT3A KCNAB2 DHRS3 GPX4 POLB PSRC1 P2RY6 ULBP2 PC ACAA1 RAB26 TCF7 TRIM46 SELENOM ITPKA H1-1 GALNT10 PPP6R2 PTPN6 PIGZ CYBA TNFSF9 ANXA2R ZNF695 EFNA4 PDLIM3 MVP TNNI2 NXNL2 INPP4A PECR CYRIA NCF1 COL8A2 BBLN HBP1 MPV17 SBK1 KYAT1 TMEM63C OCEL1 IL22RA1 CORO1B SYTL1 NUDT7 NEU1 ABCD1 CKB DMD C14orf132 PLCG2 VASN RAB42 RSPH3 SMPDL3B HMG20B CCN5 TBXA2R COXFA4L3 DLX4 FLYWCH1 METTL25B TMEM53 LRATD1 C17orf100 LHX6 CYB561A3 ADGRV1 MYRF TRAPPC1 IDH3G LZTS1 ANKZF1 EPHX2 ZBTB46 STARD8 QTGAL VAMP5 SH3BP1 DTX2 GSDMD ADGRB2 GALT ECHDC3 PDK3 NECAB3 TMEM37 ZNF341 UNC5A MAPK3 N4BP2L1 CAPN5 ALDH1L1 SLC9D1 STARD10 SPACDR KRT32 BTN3A1 PDK2 SPNS3 CRLF1 SRPX2 ARSI SFXN3 APH1B LDHD ZCRB1 HSD11B1L TNNT1 RHCE GBP2 ADSS1 B3GALT4 TTC39A NIPSNAP1 ABAT DHRS1 NUDT6 KLK9 VWA1 SP5 TNF GRIN2D NRGN FBXL16 GPR162 PRRT3 NBDY TRIM4 TMEM59L TMEM91 LRRC73 CACFD1 ABHD1 LMO1 LCE1A NRG2 CDIP1 TMEM61 TP53I11 FHL3 PNRC1 ADAMTSL5 VPS9D1 HCN2 NGFR BORCS8 BID PPARA CYBRD1 CDC42EP5 SERPINA3 ARHGAP4 MRC2 LTBP3 EFEMP2 ACSS2 SERPINE1 SHISA4 TECR CD70 SPINK2 BMF NOTCH3 ERCC1 INSL3 FEZ1 OSBPL5 FDXR KLRC1 ZNF684 PYCARD LAMB2 TSPAN4 SCRN2 CAMK1 RET DMBX1 TMEM187 HCST STK32C CRACR2B TAGLN3 EHD2 SPG7 DNAAF19 NUPR2 HCFC1R1 LRRC23 PTOV1 ENDOV CRAT ACOXL SUSD3 YPEL3 CD40 SARDH SELENOO C2orf81 EPHB3 CALHM3 PRAME C8orf82 KDM4C GSTM4 REPS2 RASAL1 HID1 ICAM4 FGGY HAPLN3 CXADR SEMA6B RTN2 ITGB6 SYNE3 MPP1 SULT1A2 CABYR S100A9 C1orf210 MPP2 EFNB3 NLRP7 PRRG2 ABTB1 PMEL ZMYND15 ATP1A3 PCGF3 TMEM270 RPS29 HAGH ZFYVE28 BTBD16 ANXA9 SEPTIN6 BCAM CRIP2 ARHGEF40 CLIC3 DGCR6L P2RX7 MST1 SYNGR1 SLC16A10 CCDC159 UNC93B1 RINL CSPG4 C1QL1 KAZALD1 PLSCR3 PLIN5 LDHC NOS3 TM7SF2 PYDC1 CFAP144 POLD4 CALCOCO1 CIMIP2B ASMTL PERM1 CTF1 TPPP3 PLAAT4 CAPZB BPNT1 LYPD3 ACSF2 ETNK2 HES2 CORO1A UNC5B PLEKHO1 RASGRP2 THBS4 NDUFV3 KIAA0930 HFE SEC14L2 CACNB3 SH3GL3 WFS1 CCDC69 TSPAN12 ACOT7 RASSF5 ORAI3 NES BOLA1 RAB11FIP4 BEX5 EGFR SIPA1 KLK8 KLK11 CRYGC EVI5L TMEM219 RILPL1 FZD7 HMCN2 RPH3AL ABCB9 ABCA7 MYO7A RAB3A HMGCL IDH2 CTXN1 MPST SAA4 AZIN2 UBTD1 ALDH1A1 GPR20 PGPEP1 TTYH1 RNF24 TRAPPC6A FBXO2 VASH1 PDE2A SERINC2 MOSPD3 WNT10A HLA-DQB1 MYO18A CCR10 CYSRT1 SUGCT CLEC11A VPS37D HIP1 CA9 RNASE1 CATSPERZ ITGA5 PRKD2 KRT15 BLNK YPEL4 OBSL1 FXYD3 WDR54 LFNG TDRKH C1R COASY CCDC24 SLC2A11 REEP2 PLEKHB1 LRRC20 TMEM8B FAM110A KANK3 REEP6 PBXIP1 GOLT1A TMEM256 TSPAN10 VIPR1 ARHGEF19 CERCAM ENTPD2 SLC27A1 PAOX PCSK4 SLC37A2 MARCHF2 RASD2 SEMA4B APOE FANK1 ST6GALNAC2 MXD3 TGM2 ADA CBX5 MAPT PLA2G10 TCAF2 SH2D3C
Column: 18_2024_5324_MOESM3_ESM.xlsx-Sheet1-Unnamed_8; 18_2024_5324_MOESM3_ESM.xlsx-Sheet1-Unnamed_32

Genes (762): FAM13B LAT YOD1 PYROXD1 DICER1 ABCA12 MOB4 RASAL2 TIA1 PHLDB2 TRIP12 DNAJC15 TGIF2 CFAP97 PIKFYVE GPATCH4 PSMA1 SMC3 PHLPP2 ANGEL2 LOXL3 TOGARAM1 SETDB2 WDR43 ZNF621 FUBP3 TRPS1 RIOK2 ATP11B TBC1D31 GFOD1 BLTP3B ZBTB24 RGMB RNF169 FJX1 DNAH17 CYLD LUC7L3 TRIM36 PHACTR2 CFAP36 CMTM4 PCNX4 LPAR3 CLCC1 POTEM RAPH1 SLC38A2 WDR75 ZNF518A DRC8 IFIT2 ZNF783 CNTNAP3 BZW1 MTDH CUX1 DNM1L XPO5 DNAJC3 CCDC174 E2F3 ZNF776 DOK3 PPIP5K2 LDAH RABGGTB FGL1 CECR2 ARID1B MTMR9 CYCS PIK3CA CHORDC1 OBI1 ZNF195 MYBL1 ZNF532 TMEM87A ANKRD42 ZMPSTE24 PTPRK SLC35B3 CCNE2 NFIB SGO1 HBS1L CTSC ANKRD18A SLC22A15 NEDD4 TES RNMT HIVEP2 ZDBF2 RGPD6 SRPRB VEZT TAF1L FEM1C FOXN2 USP36 MTURN HOXA9 LRRC8B ADAM12 MAPK6 PROSER1 HAUS2 NAA35 MIS12 WDPCP ZNF644 HMMR NUCLEOLIN DNAJC10 GNAI1 RPGR RBM25 PIGA GPRASP1 NEMP2 SPART AMMECR1L STEAP1 GOLGA6L9 GOLGA6L4 TXNL4B NRG1 PPARGC1B RPA4 RGPD5 NCR3LG1 CDK6 SSX2IP ZNF197 R3HCC1L WDR19 KDM7A TASOR TBC1D23 CAPN15 CLDN12 TRMT10A REV3L PREPL GOLGA8J CDC25A TNC NHS ZNF283 DCP2 FOXP1 CELF6 SIKE1 PDPR CHUK TIMM10B MAP4K5 SRSF8 ZSCAN12 GCFC2 PPWD1 KLHDC4 USPL1 RNF125 SNAI2 BCAP29 DENND1B UFL1 PER2 ZNF202 ZNF460 PANK3 ASNSD1 TMEM209 SLC39A6 RPP40 FGD4 HECTD1 TDRD3 DDX21 WDR33 UBP1 THUMPD2 TJP1 RIGI ZNF37A WWC2 LAMA2 TTPAL F2RL3 HEMK2 ZNF22 ARF3 WAPL L2HGDH IFIT5 LRRFIP1 TECPR2 SAXO6 PATZ1 CAMSAP2 POGLUT1 SPIRE1 OGA SHTN1 ZFP69B ENAH RAB21 MLH3 MIOS ZHX1 PTGER4 RRN3 HAUS6 MTX3 CDK12 RC3H2 NBPF9 ORC5 RAD54B ZBED3 DCAF17 HARBI1 PLAA FILIP1L NKTR TPD52 PRH2 MDM2 OXSR1 RBM33 DIS3L2 VXN PRPF38B NOP56 AGPS OTUD4 PRDM1 YTHDC1 DUSP12 ATP2B1 NECAP1 ZNF430 SLC38A1 VPS13B ZNF728 KIF5B RAB11FIP2 STAG2 MTNAP1 F3 ING3 RANBP6 ANKAR PNRC2 ZNF773 EID3 DCAF1 ARFGEF1 DYRK1A GCLC MAP1B GASK1B SERBP1 PHIP YAP1 AASDHPPT SLC16A9 RAB3IP ATAD1 DNAJB11 UBA6 ZNF543 POLQ CCNT2 ZNF367 ZFR DAPP1 MIMS1 NUP50 LENG9 PTBP2 CCDC138 CFP WTAP ZNF182 CDK17 PIK3R1 SRFBP1 TAF1D ANAPC1 DNAJC2 CEP120 TOMM40 PTPN14 ZBTB38 SLC2A11 ZNF275 JADE1 PSME4 IPO5 ATAD2B ZNF226 CEBPZ ZNF33A POMK GFPT1 ZNF562 ZNF33B MSRB3 WAC QRFP ZNF26 ZZZ3 NPIPB9 MED1 ZNF709 BIVM ABL2 FGD6 AMIGO2 CEBPG GABPB1 PCM1 ZBTB43 DDX11 ZNF84 MPV17L PPM1A DND1 PRR22 EPS15 AMD1 SPHK2 ZNF548 MCM9 C1orf54 SREK1IP1 SFPQ RBM27 TAF1 STAC3 PRPF40A PAX6 TRMT13 SCAMP1 HNRNPH3 XPA NOP58 OTUD6B SBDS ZBED5 EFNB2 REEP5 BCL2 USP53 NFX1 CLIP4 NHSL1 CD209 AGAP5 ROCK2 BIRC3 PPP3R1 SON RAB18 ZNF451 ADAMTS6 GPCPD1 CHST3 GDAP1 BTBD7 ZNF215 DSCAM ADAT2 METAP2 DCUN1D5 ZC3H12C PRDM4 PDE7A NPIPB5 RIT1 ARL5B PUM3 SMG7 RBMS1 SEC63 PRPF39 ZNF107 ZDHHC17 PLAAT2 FGF2 ODC1 CLIP1 EPN2 ACTR10 BPTF RPS6KB1 MMP24OS ZSCAN29 ZBTB2 PCF11 ZNF594 GORAB STEAP1B RCHY1 FHIP2A NSRP1 SCYL2 CELSR3 SMAD1 PNPT1 LIN54 FAM133B ANXA1 RNF6 GGNBP2 AP1S3 RPP30 TXNDC15 NOC3L ADAMTS1 XPOT PPRC1 E2F7 ZXDB ZNF780A RBM41 PPTC7 ECPAS RANBP2 THADA DIS3L SNRPD1 OGFOD1 YTHDF1 PDIK1L EPC1 SETD4 STRN PABPC1L RPS6 ZNF268 N4BP2L2 ZNF480 SH3BGRL2 MXD1 SHLD2 RC3H1 DCAF4 USP15 COQ8A FST DPH3 GRPEL2 PTPN11 SMAD4 CEP95 GTPBP10 CTDSPL2 UTP15 POLR3F TMEM178B NAA16 TYW5 BLZF1 ZNF121 SOCS4 ZNF239 SRGAP1 PHACTR4 DOP1A FAM169A FAR1 LRRC37B PTP4A1 CDC6 SEL1L FRK UBE2J1 SACS G3BP1 TMEM268 SMARCAD1 ZNF148 TSLIG3B FAM168B FRMD5 CSPP1 MATCAP2 NR1D2 TNPO1 DDI2 DENR LRRC49 EYA4 STOM RSL1D1 TUG1 ORMDL1 DHX30 BTRC LRCH3 ADRB2 BLCAP OAS2 NOL8 MIER3 PABPC4 TSTD2 DMTF1 CHM TM9SF3 TDG LRRC58 SH3BP4 CTAGE4 KPNA4 MFSD1 DENND4A INTS6 GNAI3 SH3RF2 EXPH5 KLHL30 USP1 DOCK5 USP25 CPLANE1 KCNMB3 KCTD15 MIA3 ZNF407 POLR3G DYNC2H1 EIF1AX RABEP1 SLC7A11 USP38 OLA1 ATF1 SCFD1 SRSF6 USP47 UBE2Q1 ZRANB2 ARHGEF9 COBLL1 MCOLN3 HERPUD1 LURAP1L DDIAS CNTRL ZNF146 IFI44L AP4S1 TMOD3 GFM1 TASOR2 TCEA1 PLD6 ASB1 TRIM24 LRPPRC METTL4 NUP58 GLDC MTHFD2 ACSL3 FNIP1 YY2 RPS4X SLF1 ANKRD36 EDN1 YTHDC2 AMMECR1 CCDC47 CCNL2 ZNF770 FOXD4 IFRD1 PVRIG ULK4 TRMT61A AHCTF1 SMCO2 RAB22A MRRF SPTBN1 CSNK1G3 LYG1 ZNF670 DDX31 RRM2B PHF20L1 LSMEM1 ZNF655 ZNF100 ZNF235 CSF1 ZNF326 CXCL10 ZNF778 UBQLN1 HYCC2 TRIM61 ARHGAP42 C6orf141 FBXO25 CCNJ ZNF721 PUS7 GOLGA8A ZNF550 ONECUT2 IBTK TSR1 GAN PNN AP4E1 DGKE DCP1A TXLNG CHD1 ODR4 HDAC9 OPA1 SASS6 REL TMEM161B FKBP14 ZNF302 ZCCHC8 TAS2R30 KPNA5 NOLC1 MTERF3 BACH1 SLCO1B3 EME2 IL6ST ZNF429 TMCO4 SMIM13 CUZD1 NAA50 PRDX4 ZNF729 HIPK2 ZBTB6 DKC1 PLAC8L1 PAXBP1 HSPA5 NSUN6 NAA15 PRELID3B SETD7 INTS6L ERI1 MRPL1 MRPS25 LTV1 ENC1 DSC2 PMPCB ORM1 POLK MKKS PFKFB2 PTPRZ1 CLCN6 PIGL COX20 FER PPIF MACF1 ZNF623 BAZ1A NAV3 GPR180 HNRNPU OXNAD1 ARHGEF28 ZNF75A DLAT UPF3B PSAT1 TEAD1 ZNF587B ATXN1 INO80 ELOVL6 ATP5F1E STYX NIFK SIRT5 ELL2 ZNF765 SYDE2 TMEM52B METTL8 RAI1 AOPEP ARHGAP5 ZNF669 B3GALNT1 ERI2 STRN3 DST PRMT3 NEK11 VAMP4 NEMF BCLAF1 BTAF1 WDR5B KMO SACK1B USP37 WDR6 ZC3H15 ARID5B PGGT1B UBLCP1 NUP98 PARN INHBA CRYZ NDUFAF6 CEP83 SLC6A15 PIGM MAP3K2 RIOX2 NOL10 HNRNPA3 DDX46 CDC37L1 VAPA RAD18 ZBTB21 B3GALNT2 CEP135 SRSF10 NARS1 PTGR3 LATS1 LDLRAD3 KRABD4 HAUS3 BAZ2B SLK EXD3 LONRF1 TTC17 UHMK1 IMMT
Column: 18_2024_5324_MOESM4_ESM.xlsx-Sheet1-Unnamed_8; 18_2024_5324_MOESM4_ESM.xlsx-Sheet1-Unnamed_32

Paper: PMC11335205
